Source: Rummagene, which extracts columns of genes from supplementary tables. Genes are given as human symbols even where the study used another organism, and not in the table's order.

Genes (6): ZNF282 RCSD1 RNLS AXIN2 SF3A2 STRADA
Column: SCI2025-5091529.nxml-Table_1-Genes

Paper: PMC12140824
